Paper: PMC9822106 (part 26 of 178)
Source: Rummagene, which extracts columns of genes from supplementary tables. Genes are given as human symbols even where the study used another organism, and not in the table's order.

Column: pcbi.1010761.s009.xlsx-Endo_GEMs-V2788
Genes (25): ZNF668, OLFML2A, HSPA2, C2CD5, HENMT1, LIX1L, KSR1, SNAPC4, RAMP1, RARRES1, ANO6, SLC9A8, CD40, KLK8, PPP1R3E, WNT2, C18orf32, GALNT6, SLCO2A1, ZBTB35, ANGPTL2, TRAF1, ZNF266, KAT6A, SECISBP2L

Column: pcbi.1010761.s009.xlsx-Endo_GEMs-V2789
Genes (27): PHF8, ITPK1, RAD51B, PDK1, MIGA1, POLH, ATP10D, CHD7, HELB, ABR, ATF2, SUGCT, RXRB, GNS, L1TD1, KLK6, APAF1, NIBAN1, EPAS1, ZNF587, ATXN3, CASP10, KIAA0232, RBM43, DAPK2, ANO9, NEFL

Column: pcbi.1010761.s009.xlsx-Endo_GEMs-V2790
Genes (27): COG5, SAT1, RARA, TUBB6, ZNF677, PNPT1, RIF1, KRT75, TAB2, ANKH, STAG1, ORC4, MEPCE, DDX39B, ARB2A, PATZ1, SERP2, HMOX1, HDIP1, SNX27, RFFL, ZC3H4, SMIM1, ZCCHC10, INTS8, YTHDF3, LYST

Column: pcbi.1010761.s009.xlsx-Endo_GEMs-V2791
Genes (29): RBM22, TAL1, HHEX, PPIC, MLLT10, NDST2, PRKRIP1, NBAS, SFI1, MRE11, METTL4, MMD, PLPP5, COL18A1, CDK5R1, NCOA6, PTGR3, BCL2A1, TUBD1, WIPF2, RAB11FIP2, CORO1C, TTF1, SUZ12, NSUN3, RFNG, DCLRE1C, HOXD8, CFAP410

Column: pcbi.1010761.s009.xlsx-Endo_GEMs-V2792
Genes (28): YTHDF3, TMCO6, ZNF234, USP38, CSNK1G3, TCF7L2, TLE4, USP9X, IRF2BPL, HSPH1, MIB1, RNF216, STEAP1, SRGAP2, ABCG1, RHOB, CCDC14, GMEB1, ZNF829, R3HDM1, SPMIP8, ATP8B2, ITPRID2, NECTIN2, CTHRC1, PTCD3, SPRR2E, HSPA1A

Column: pcbi.1010761.s009.xlsx-Endo_GEMs-V2793
Genes (27): CARS2, CLN3, PCGF3, VCL, AOPEP, EFNA1, FGFR1, ASB7, PAXBP1, ARHGAP12, C6orf136, ARHGAP29, LGMN, TM6SF1, TPP2, TRIOBP, AREL1, TOP3B, DHRS1, C2CD2L, FAM76A, SEC23IP, APOL2, INTS15, CTBP2, ANGEL2, ZNF101

Column: pcbi.1010761.s009.xlsx-Endo_GEMs-V2794
Genes (24): ZNF514, PTPN12, ZBTB24, CEP290, ABCG1, FBLN2, SOD3, ATXN7L1, RAD54L2, RMDN2, RETREG3, BNIP3, AKAP10, PDLIM1, RNF6, PIGG, SPRR1B, FAM221A, CC2D1A, ZBTB14, SGK1, SEPSECS, SPARC, GPR155

Column: pcbi.1010761.s009.xlsx-Endo_GEMs-V2795
Genes (27): PCOLCE, BKGD, CD14, BROX, HTRA1, ZNF564, CUL2, CDKN1A, RAPGEF3, PHKB, KLHL36, DCN, EXOSC6, LCOR, ZNF251, KLHL3, ZNF644, COL18A1, ZNF680, ST6GALNAC3, FMR1, KLHL2, TM4SF18, ZNF384, IKZF5, ZHX3, MPHOSPH9

Column: pcbi.1010761.s009.xlsx-Endo_GEMs-V2796
Genes (26): GNPAT, GAN, MFSD11, SOX17, ARHGAP11B, AGO2, DDIT3, RNPC3, ADNP, LY6G5C, QPCT, XBP1, TYK2, CCND1, TBC1D19, PDE7A, CUL9, TFCP2, ITPK1, CDK6, TNK2, GOLPH3, SENP5, SSBP3, CALD1, SLC24A1

Column: pcbi.1010761.s009.xlsx-Endo_GEMs-V2797
Genes (27): ZSCAN16, CPNE5, GALT, GMEB2, PPWD1, UNC13D, THUMPD1, TACSTD2, MAML3, CDKAL1, ABCC1, ANKH, MYL1, WDR7, JHY, TMEM168, HYAL2, SEMA6A, PGD, DHX37, PGAP6, TNIP3, ZNF384, NAA25, WDR37, ALG12, MIS18BP1

Column: pcbi.1010761.s009.xlsx-Endo_GEMs-V2798
Genes (26): KLHDC10, RETREG3, CTTN, KMT5B, N4BP2, SBF1, CLDN11, YY1AP1, ITIH5, FOSB, ZBTB14, MAOB, RBM14, NGDN, FRY, TCHP, RBMXL1, CLCN5, COG1, UMAD1, PPP4R3B, NCOA2, IRF2BPL, CPAMD8, MARCKS, SLC23A2

Column: pcbi.1010761.s009.xlsx-Endo_GEMs-V2799
Genes (27): RRM2B, CD24, GJA1, PGAP6, NADK, GIMAP8, PECAM1, DIPK2B, TAF4, SYT5, IER3, MAGEE1, NUP58, C2orf68, TRUB1, IST1, LRRC8C, CNBD2, STYX, NLRX1, NRROS, IP6K1, SLX4, PPP2R5A, MAFB, BORCS5, EPHX2

Column: pcbi.1010761.s009.xlsx-Endo_GEMs-V2800
Genes (26): MRE11, FOXO4, MTMR11, ALG12, OGG1, AKAP17A, ARHGEF40, PGBD2, KIN, ZBTB4, MAP3K8, LETMD1, HPS1, IER5, RAB27A, EMP2, SCRN2, ZNF775, PCGF3, KCTD12, RPUSD2, SETD1B, CHERP, GREM1, FIG4, FOXO1

Column: pcbi.1010761.s009.xlsx-Endo_GEMs-V2801
Genes (25): RNF216, SERINC5, ZDHHC18, ZNF510, FRMD4B, BRPF3, SGSM2, KIAA0319L, MSC, MMP3, EXOC8, ARHGEF3, PLK1, ABCA5, MSI2, KRT8, SMIM43, CD200, SCN3B, VAMP1, NFATC1, GHRL, JHY, ASTE1, TARBP1

Column: pcbi.1010761.s009.xlsx-Endo_GEMs-V2802
Genes (25): MDM2, USP20, STRBP, JMY, IRAK1, CYTL1, ALDH5A1, PHKG2, TNFRSF1B, MCM7, CCAR2, SLC7A5, LY96, CNFN, RFXAP, ZNF28, G2E3, C2orf69, CAVIN1, SIRT1, TCEAL9, ZDHHC18, PPTC7, GMEB1, NBR1

Column: pcbi.1010761.s009.xlsx-Endo_GEMs-V2803
Genes (27): ANXA1, ACSS2, COL5A2, ING5, P4HA1, DUSP2, CSF2RA, ETV3, TLNRD1, CLIC5, CCL2, RAB30, ZNF331, PTGER4, TBC1D10B, SH2B3, CENPB, NEO1, ST6GAL1, CCDC7, TXN, PURB, KAT6B, AASDH, C15orf40, TOB1, PDPR

Column: pcbi.1010761.s009.xlsx-Endo_GEMs-V2804
Genes (28): PDLIM4, MPZL3, SLF1, CBX7, ATE1, ZNF518B, TRIM5, MGST2, ZNF264, RAB27A, TMUB2, NAMPT, LRIG2, MTERF2, APOD, FABP4, ZNF75A, DCTN4, ACKR1, CCDC30, TAPT1, DUSP4, RUBCN, UBR5, TIPARP, SLC2A6, VPS11, HUWE1

Column: pcbi.1010761.s009.xlsx-Endo_GEMs-V2805
Genes (27): SEMA6A, NTS, ZNF227, UACA, HBB, BCAM, LILRB1, ZNF16, ZNF141, FILIP1, ABCA4, LY6K, TTC32, PTPRG, NLRP12, MAPDA, RHPN1, TMCC1, LGALS8, UBOX5, NCKAP5L, ACKR3, DDX60L, ZNF253, ZNF682, GPANK1, H2BC15

Column: pcbi.1010761.s009.xlsx-Endo_GEMs-V2806
Genes (27): ATM, IL3RA, MTG1, FBLN1, PAPOLG, ULK3, ZNFX1, PHKA2, COL4A2, TBC1D19, SGPP1, GOLGA4, ZNF740, TMEM131, MMP11, TIE1, MCPH1, ABAT, SOCS5, INTS1, TOGARAM1, FAM13C, B3GALT4, POLR2J2, MAP2K7, TCHP, DNAJC5

Column: pcbi.1010761.s009.xlsx-Endo_GEMs-V2807
Genes (24): SGK1, GJA4, MTMR1, TTC7A, MIGA2, WWTR1, STXBP2, CCDC88A, TM4SF1, TPCN1, HIPK1, SIMC1, EHBP1L1, RAB20, PASK, POM121C, S100P, STAT2, SLC38A12, NR4A1, HENMT1, RC3H2, ANKRD36B, SPOP

Column: pcbi.1010761.s009.xlsx-Endo_GEMs-V2808
Genes (27): RAB33A, CCND1, NBL1, CAPRIN2, ZDHHC18, CPNE8, ZNF790, VPS45, FXYD6, MMP17, DGCR2, MAPK14, USP28, NAA30, LAMA4, RHOJ, KDR, EVI5L, TRAPPC8, CFAP20, SPATA20, PRRT3, SGMS2, NOL10, MVD, PYGO2, TRMT6

Column: pcbi.1010761.s009.xlsx-Endo_GEMs-V2809
Genes (26): EHBP1L1, MAP4K5, ACP6, AHR, HERC3, APP, CNOT11, PRPS1, ZNF26, RASSF7, CLOCK, CDH11, METTL17, TIMP2, HSPA2, DIAPH2, EMSY, CCL4, ADAT1, TXN, ITPRIP, LTA4H, KLK6, TIE1, FAM228B, RBMXL1

Column: pcbi.1010761.s009.xlsx-Endo_GEMs-V2810
Genes (27): MPP1, KLHL9, PUS7L, C1orf21, TSPAN4, TBCD, CIC, MLH3, ZBTB10, S100A13, WDR7, CHMP6, CORO1C, MT1E, HBB, RPS6KB1, SPP1, ZNF324, GPM6B, FSD1, SMOX, HEATR3, LPAR6, KDM7A, RNFT1, ZNF493, APOM

Column: pcbi.1010761.s009.xlsx-Endo_GEMs-V2811
Genes (28): ITGA9, INTS4, ZNF431, RLN1, KANSL3, CGRRF1, EFHC1, AQP9, AGL, CIART, GCLC, CRTC3, ACKR3, MEPCE, SCLT1, TSHZ2, C2orf76, CSF1, KIF3A, TAF6L, MAP3K11, NNMT, SOS2, APOC1, SMG6, TCF7, ZNF692, CCDC88B

Column: pcbi.1010761.s009.xlsx-Endo_GEMs-V2812
Genes (26): LRCH3, FBXO21, TUBE1, ZFX, NBPF12, ACCS, GAK, TMED5, COL5A2, SIRPA, PYGO2, TPP2, NCOA1, SARM1, RABGEF1, ULK3, CDS2, MEF2D, KLHL21, ZFYVE28, CUL2, DUSP5, SBNO2, N4BP2, RBMXL1, TNK2

Column: pcbi.1010761.s009.xlsx-Endo_GEMs-V2813
Genes (27): SKIC2, DNAH1, IL6ST, FRS3, FRMD4B, NEXN, ZNF692, ARHGAP29, ZNF525, RNF38, TMEM245, CALHM2, PGGHG, MAPKAPK2, ZNF512, APAF1, RORA, ARMC8, KIAA0586, APCDD1, TTC7A, PANK3, RALGAPA1, MON1B, IPMK, PDK1, CD9

Column: pcbi.1010761.s009.xlsx-Endo_GEMs-V2814
Genes (29): ZNF787, ZNF764, MCM7, CTSZ, ASXL1, RAB13, ZNF740, CASC3, NACC2, FHL1, PHF3, CAPN10, SLC9B1, TMUB2, PSMA6, MAP2K4, NRGN, ATXN7L2, PHF7, IGFBP4, TRIM59, TNFAIP2, BLTP3B, GARRE1, RNF14, WDR27, TACSTD2, SELENOP, CDADC1

Column: pcbi.1010761.s009.xlsx-Endo_GEMs-V2815
Genes (28): SLC2A6, ACTA1, INPP4A, EMSY, ZNF12, CNKSR3, ZNF180, ZNF780A, SEC24C, FAM76B, RPAP1, IL1RAP, NFYA, TMCC1, N4BP1, KDM4C, RAD1, GDF15, TAF13, USP9X, SCAMP4, RAI14, TPRN, BMP2K, TMOD2, STC1, MPP1, PPP1R3F

Column: pcbi.1010761.s009.xlsx-Endo_GEMs-V2816
Genes (25): ADCY4, STXBP3, ZNF671, CYB561D2, MMP17, IER5, PLCL2, ARIH1, RPS3, RBM41, SLC8A1, LYPLAL1, RABL2B, YTHDC2, GNL3L, DHRS3, SLC25A53, TFDP2, PAXIP1, MMAA, TYW5, PRCP, SERPINE1, KIAA0040, KLHL6

Column: pcbi.1010761.s009.xlsx-Endo_GEMs-V2817
Genes (27): NXF1, PIBF1, CYGB, SMPDL3A, ZCCHC10, RIC8B, HERC1, DHX34, TRMT10C, CAPN7, PRKAR2A, MARCKS, MAPK8IP3, CYTL1, UGCG, ACLY, HES1, TIPARP, PDPN, OASL, STMN1, BHLHE40, SAXO6, LIMA1, CHFR, SUSD6, COX7A1

Column: pcbi.1010761.s009.xlsx-Endo_GEMs-V2818
Genes (27): SLFN12, GPHRB, ABLIM1, SCAPER, CCDC91, ZNF155, CSNK1G3, CXCL14, MASP1, LTO1, MINDY1, ABHD15, U2AF1L4, TMEM33, SMCR8, ASB1, CRCP, TRIM59, STXBP5, RNF214, FBXO3, TUBA1A, DGKD, LSM14B, RDH13, ZNF385A, DLC1

Column: pcbi.1010761.s009.xlsx-Endo_GEMs-V2819
Genes (28): ZNF518B, GPR137B, DIP2A, RFX2, SPINK5, ATP6V0A2, KDM2A, CHRNA1, CACUL1, NFAT5, TNRC6A, ZNF407, LOXL1, NAA30, RGS9, ATG9A, RASA2, PELI1, EPS8, KRABD2, GNB4, INO80D, TSPAN4, C6orf47, DCP1A, FBXO28, ARHGAP17, YPEL4

Column: pcbi.1010761.s009.xlsx-Endo_GEMs-V2820
Genes (25): FAM13B, ZNF25, FTH1, RGS4, FILIP1L, C6orf132, ZNF562, SLFN11, PDPR, HFE, NPEPPS, GAB1, ZNF287, MRTFB, LTA4H, LMBR1L, DIPK2B, RABL2B, ARHGAP17, ZXDA, ARL8B, EML2, EXOC8, PIK3R1, BRAF

Column: pcbi.1010761.s009.xlsx-Endo_GEMs-V2821
Genes (27): NCR3, ZNF765, ZNF256, BEX5, TNFRSF1B, ZNF787, DUSP4, STARD9, C1R, VEZF1, FES, DUSP6, CTSC, CORO7, DCP1B, NAB1, SGK3, ASPSCR1, TSHZ1, C2CD4B, SNTB1, QSOX1, SIN3B, NECTIN4, COG3, TRIM21, GCC1

Column: pcbi.1010761.s009.xlsx-Endo_GEMs-V2822
Genes (26): AGA, PRCP, SKIC2, LRRC27, QRICH1, RAD17, MAPRE2, SGSM3, ANKH, USP11, STAT2, ARHGAP26, PBXIP1, TAF3, HIPK3, RASGRP3, POLL, PIK3C2B, ARHGEF2, SAMD4A, TNF, BMPR2, ULK2, ZNF583, ZNF699, HPS4

Column: pcbi.1010761.s009.xlsx-Endo_GEMs-V2823
Genes (25): FOXJ3, MMP25, CD247, TIMP1, NFKBID, RHOQ, AGAP2, NAA16, SFXN3, CHN2, SCAF4, WDR82, CTSC, SLC46A3, CTBP1, FHIP2A, ODAD3, ABCA7, FGF4, PGM2L1, THBD, GDF11, ATXN7L1, ZSWIM4, ZC3H7A

Column: pcbi.1010761.s009.xlsx-Endo_GEMs-V2824
Genes (27): PRR7, NUP153, BRD3, PIEZO2, GLYR1, SETD6, CAMK2G, LIMD1, LPCAT4, N4BP1, ADIRF, ZNF692, LMO2, SQLE, PLA2G6, FOXJ2, SGSM3, PDLIM5, PIK3R1, CCDC3, PTPRE, SEL1L3, CRIP2, BRD1, MORC3, ATG16L1, CSKMT

Column: pcbi.1010761.s009.xlsx-Endo_GEMs-V2825
Genes (25): F2RL3, ZNF549, ZNF304, LRIF1, CIMIP2B, KIF19, BAZ2B, GRN, SIRPA, HCFC2, CENPW, LY6G5C, LMBR1L, FYRD1, SLC25A40, FBXL3, EML3, RAI14, RNF157, TNFRSF12A, HEG1, PELI1, CXCL3, LIF, FAABTP

Column: pcbi.1010761.s009.xlsx-Endo_GEMs-V2826
Genes (27): CTSL, CMTM2, NBN, ACAA2, CCNY, NINJ2, CHORDC1, PIP4P2, PRPF18, MEGF9, INSIG1, ZNF688, KPNA6, DNAJC13, TIGD7, RIMKLB, ZCCHC18, SAP30, C6orf47, RAD1, GNG11, ZC3H8, RPRD1B, UBQLN2, GARRE1, ZNF518B, PPIP5K2

Column: pcbi.1010761.s009.xlsx-Endo_GEMs-V2827
Genes (26): EGFL7, FBXW4, HARBI1, TNRC18, UBE2W, OSBPL11, NFATC1, CCAR2, ELP2, CD14, PROSER1, STX12, TPM1, FCHSD2, HVCN1, SETDB1, REXO1, VCL, CDKAL1, FRMD4A, CLEC14A, NUP50, SLC30A7, GREM1, ANKRD36C, NRIP1

Column: pcbi.1010761.s009.xlsx-Endo_GEMs-V2828
Genes (27): BCO2, SEC23A, WDR59, CSF2RB, CCDC82, ZFYVE26, SUZ12, CWF19L2, UBE3D, ITCH, NINJ2, APLNR, PPP1R16B, ANKRD36, AGPAT3, USP20, TGM1, FHOD1, MARK2, LRBA, NCOA7, TTC31, BCL9L, ZC3H18, LYAR, PROX1, SESTD1

Column: pcbi.1010761.s009.xlsx-Endo_GEMs-V2829
Genes (28): ZNF75A, NVL, METTL18, CKS2, PLAU, IFT38, ACADSB, PPP1R3D, ZNF557, IRAK3, SPTLC2, HSPA1A, ZNF333, C3orf62, PANK4, FEM1C, ZNF688, ATXN3, TGFB3, POLG, EPS8L1, PARP16, CPSF7, CMC1, SLCO2A1, ZXDC, MICU2, FAXDC2

Column: pcbi.1010761.s009.xlsx-Endo_GEMs-V2830
Genes (25): C2CD3, MAML1, C11orf96, C2CD5, PRKAG2, XRRA1, ZNF700, ANGPT2, NINL, AMPD2, ICAM1, TUG1, NPRL2, N4BP3, KIR2DL3, RELT, NFE2L3, NR2F2, FXYD3, IL6R, ABCA1, CEP170, ASXL2, COXFA4L2, HIVEP2

Column: pcbi.1010761.s009.xlsx-Endo_GEMs-V2831
Genes (26): KCTD12, TMEM181, MTG1, MED26, RANBP2, CYB5D1, GABBR1, TAF1A, DNAAF9, KIAA0513, DMGDH, HVCN1, TNFAIP3, NECAP1, CSF2RB, HSP90AA1, MYSM1, ZFP82, CD9, TBK1, GNG11, SUPT3H, EBLN2, PROSER3, SNX20, ZNF354B

Column: pcbi.1010761.s009.xlsx-Endo_GEMs-V2832
Genes (26): ZNF92, NGLY1, SLK, ATP11B, SWAP70, USP49, RBM15, KIAA0232, TRIM21, NAPEPLD, ASXL2, TET3, RABL2A, SNED1, RNF214, DIPK2A, ITGA10, GCHFR, ALG12, NIBAN2, ZNF566, GIMAP8, ZNF585B, GALNT11, BLM, SLC25A37

Column: pcbi.1010761.s009.xlsx-Endo_GEMs-V2833
Genes (28): RNF168, RRAGB, NEFL, ZNF318, SPARC, CCDC30, DNAJA4, FAM76B, CCDC28A, ZFHX3, GABARAP, IL11, CNST, C19orf33, LAMP3, PALM, DLG4, CST3, ABHD2, ZNF562, HEATR3, PARP16, ESAM, CCND2, APBA2, GAPVD1, PPIF, QSOX1

Column: pcbi.1010761.s009.xlsx-Endo_GEMs-V2834
Genes (26): MICAL2, SNCA, EIF5AL1, PCIF1, ARHGEF6, ADARB1, ARID3A, S100A11, ACTN1, TNFRSF12A, ZNF687, MAN2A1, FNDC3A, NOL4L, ETFDH, FOXO4, RBP7, KIAA0232, TSLIG2, ACE, CAVIN1, FBXO11, ZDHHC21, CA13, SLC38A7, HK2

Column: pcbi.1010761.s009.xlsx-Endo_GEMs-V2835
Genes (26): SRGAP2B, CTLA4, ULK2, PPP1R16B, CFD, DOCK10, TTC33, TENT5A, GPR155, GPR160, KMT5C, ZDHHC18, MAP3K3, GLYR1, TUBGCP5, MYOM2, ULK3, ZNF275, NR3C1, ADM5, HEPHL1, NPIPA1, CDK10, PHKG1, PPIL2, CYRIA

Column: pcbi.1010761.s009.xlsx-Endo_GEMs-V2836
Genes (27): MON1B, ITGB2, ASS1, FLCN, FCHSD2, TNFSF12, PRKAR2A, CNTNAP3B, MAGEH1, RRAGB, ZNF331, GTPBP2, PXN, PDK3, USP33, DRC8, VMAC, DCP1A, UBE2S, CCDC174, SETDB2, ATG13, NPHP3, SNX29, TET2, CDK11A, DAAM1

Column: pcbi.1010761.s009.xlsx-Endo_GEMs-V2837
Genes (25): ARL14EP, BRPF3, FASTKD5, FLVCR1, CNOT9, ZNF605, CRYZL1, MMP11, TNC, ORC2, RFTN1, CXXC5, ULK2, SENP3, AARSD1, RASSF3, CHD3, AP4B1, CDH13, RUFY1, SLC25A26, NFATC1, ZNF362, SLC25A36, USE1

Column: pcbi.1010761.s009.xlsx-Endo_GEMs-V2838
Genes (27): SAMD8, MAU2, FLT4, PIEZO2, UBE2Q1, FNDC3B, RDH13, USE1, ZNF467, CD59, CAV2, CIDEB, CYB561D1, TBC1D20, KLRB1, ATP9B, TSPYL2, CWC25, MAP3K12, NPIPA1, H2AC20, RBP1, CCR7, LDLRAD4, MAST4, DYNLL2, ZNF792

Column: pcbi.1010761.s009.xlsx-Endo_GEMs-V2839
Genes (24): FAM162B, ZBTB25, SAMD10, FSD1, QTGAL, SOX17, KRIT1, NMB, ZNF362, SERPINB9, SERPINE1, LRCH3, ZNF397, RASA1, HSPA1L, CXCL11, MOAP1, ZNF559, METTL8, GSK3B, ARMCX3, ANKRA2, VPS26B, ZNF800

Column: pcbi.1010761.s009.xlsx-Endo_GEMs-V2840
Genes (27): IFI44L, NAA16, S100A16, NCOR2, USP18, FAM219B, PRR5L, VPS39, LSM14B, TBX1, SLCO3A1, RRN3, TAF13, WAPL, C5AR2, USP28, UBAP1L, POLH, EZH1, CCDC91, H2AZ1, RGS13, FMO4, HEATR5B, AKNA, TRIM13, FHIP1B

Column: pcbi.1010761.s009.xlsx-Endo_GEMs-V2841
Genes (28): CEP78, BCDIN3D, ZNF595, ZCCHC3, ARL17A, COXFA4L2, PDK1, GK, SCO2, NUP153, SFRP1, RNASEK, RNF169, CLASP1, NUDT16, RIPK3, NVL, HSPA1L, XIAP, TXN, NTHL1, GAPDH, CXCL2, FRMD8, PMP22, MAP1B, UBE2W, USP33

Column: pcbi.1010761.s009.xlsx-Endo_GEMs-V2842
Genes (26): PRMT9, TIE1, DGKQ, WDR83, DDX39B, PIK3CG, NFATC2, THADA, RPAP2, AP1G2, NOCT, R3HCC1L, PRSS23, ZNF432, ARL8B, TCAF2, MIA2, BDKRB2, GPANK1, USP4, PRKAB2, SHD, VAMP4, OSBPL5, PPP1R15B, FCER1G

Column: pcbi.1010761.s009.xlsx-Endo_GEMs-V2843
Genes (28): NBPF10, DSP, GAB1, PGM2L1, RAP1GDS1, SELL, NUP98, RNGTT, GALNT1, MALL, MIDN, PRDX1, NEK7, RCBTB2, CPD, RNF103, ZNF506, KCTD21, GNG11, BKGD, TMEM167B, USP11, OXSR1, ARMC2, TTLL4, JAG1, SECISBP2L, GNB4

Column: pcbi.1010761.s009.xlsx-Endo_GEMs-V2844
Genes (26): S100A11, LRIG2, SLC25A30, SPEN, TMEM45A, DICER1, HSDL1, METTL18, ADAMTS5, ANKMY1, BLTP2, SPATA6, KIF2A, PCYT2, TXN, LRRC28, NIBAN1, ZMYND8, ACTL8, APOLD1, EIF5AL1, ZBTB40, NIBAN2, TC2N, FBXW7, MARK2

Column: pcbi.1010761.s009.xlsx-Endo_GEMs-V2845
Genes (29): ANKRD36B, FGFBP3, C2CD5, CKAP2, CFL2, HERC5, FRMD3, GTPBP1, NPIPA1, MED17, PRH1, RUNX1T1, ZNF611, CAPN7, IL32, DDIT3, SLC7A6OS, VMAC, FBXO21, C1S, KIAA0586, NUDT17, LYRM1, NUP98, DHX34, MAP2K4, ZBTB37, SIRPG, ATXN3

Column: pcbi.1010761.s009.xlsx-Endo_GEMs-V2846
Genes (27): SLC27A3, APOE, PPTC7, MYCT1, ESAM, TNPO3, CDK5RAP1, SENP5, ABHD17A, ZNF573, MIEF1, SLPI, NBL1, LEAP2, GSAP, PGAP1, ZFC3H1, CCL7, SNCA, SHPRH, FLT1, SMCR8, LIMD1, SLC9A6, RAPGEF2, RAB5B, FOXK1

Column: pcbi.1010761.s009.xlsx-Endo_GEMs-V2847
Genes (27): BBS2, XRRA1, RAB29, SZT2, TBC1D2B, XPO6, NXF1, LAMB2, CRADD, IRAK3, ATF5, PLEKHA1, FBXO21, WDR59, EPB41L3, ABHD13, TK1, A2M, FAM117B, NFATC1, BRPF3, ENGASE, TNS2, ZNF276, SPHK1, PIGB, UBE4A

Column: pcbi.1010761.s009.xlsx-Endo_GEMs-V2848
Genes (25): AGO3, SETD6, SLCO2A1, ATP9B, CAPN10, ZNF585A, STRN3, TMEM65, PHKB, FHIP2A, RPS6KC1, GAK, GTF2B, NMT2, CUL9, SNRK, CEACAM21, NAMPT, SETDB1, AP3S2, KLF12, CLN3, NFATC2IP, GABARAPL1, CSF3

Column: pcbi.1010761.s009.xlsx-Endo_GEMs-V2849
Genes (25): SGSM3, MAFF, SEC23IP, DBF4, PDLIM1, SESN2, TACC3, SFI1, ZNF577, VPS41, KIN, LGALS1, ST3GAL6, CAPN10, DCAF1, LETMD1, NOTCH4, SERPINE1, UNK, SECTM1, PARP6, COQ10A, ZYG11B, ATAD2B, ACKR3

Column: pcbi.1010761.s009.xlsx-Endo_GEMs-V2850
Genes (26): SNX13, CHD1L, NT5C3A, ERO1B, OAS2, RABEP2, UGDH, HSPG2, DIAPH2, TUBGCP4, PTTG1, UBE2V1, SOCS3, SLC36A4, KDR, GMEB2, UNC13D, GSK3B, BBC3, RAB30, ZNF554, OSBPL7, STAT2, CCNY, YTHDF3, FBXO38

Column: pcbi.1010761.s009.xlsx-Endo_GEMs-V2851
Genes (28): ACKR3, ZNF865, AHI1, RYBP, GPX3, ZNF441, EMB, ZNF263, ETV1, ETS2, SRBD1, KCTD20, SHC1, ZNF160, MTRFR, LAMA3, EXOG, ZNF468, TBC1D31, CCL21, RP9, KANK3, ALG6, MICAL1, ZNF844, CARS2, ZNF25, CCDC159

Column: pcbi.1010761.s009.xlsx-Endo_GEMs-V2852
Genes (29): EDEM3, PPM1L, KLF11, KIF22, ZNF689, FILIP1, ECM1, HOPX, ETFBKMT, NSUN6, NOTCH4, UBA1, RASSF2, USP38, CLSTN3, CAPN7, PECAM1, RNF14, GARRE1, COX18, DIP2A, IGF2, GALNT11, SETD6, PTPN12, CNTNAP3B, TRAPPC10, LIN37, MPZL3

Column: pcbi.1010761.s009.xlsx-Endo_GEMs-V2853
Genes (27): ANKFY1, XPC, LGALS8, UPK1B, NEDD9, UBE4A, GNB5, NISCH, RBM27, MARCKS, RPAP1, GAS6, RCAN2, TGM2, EFHC1, WDR26, OXSR1, MATN3, H2AX, GSN, MKNK1, MDM4, ZNF320, MAP2K6, CCDC50, ARHGEF6, LEPR

Column: pcbi.1010761.s009.xlsx-Endo_GEMs-V2854
Genes (27): DDX60, PITPNC1, MINDY2, NDOR1, TTC21B, ATP8B2, TRIQK, TMEM245, SAP30, TUBGCP2, TIGD1, POLL, RYBP, NCKAP5L, APOE, PURB, INPP5B, PREX1, TMTC2, XYLT2, MAST4, NUDT16, MDFIC, TDRD7, SDC2, FAR1, AP1G1

Column: pcbi.1010761.s009.xlsx-Endo_GEMs-V2855
Genes (26): COG1, KYNU, PHACTR1, ABHD18, MAD2L1, UBR1, ZNF414, GPD2, N4BP2, MVD, PEX39, TRAF6, TBC1D4, CDK12, ARHGEF3, ZNF678, ZNF273, FCF1, BOD1L1, TRAFD1, MCM7, ADAM15, DPF2, RPRD2, GCLM, SLC25A36

Column: pcbi.1010761.s009.xlsx-Endo_GEMs-V2856
Genes (25): HSPB8, IL13RA1, SHLD2, B3GNT5, TOB2, ZNF605, PCNA, CCDC57, MMRN2, PGAP6, NLRC5, DGCR2, GARIN2, PIGM, RAB33A, CNOT8, NECAP1, FAM221A, MGST2, CCN1, ACAP3, MICU2, DPYD, HSPA1A, HYAL2

Column: pcbi.1010761.s009.xlsx-Endo_GEMs-V2857
Genes (26): CTSB, EXOC2, TBC1D24, AKAP12, S100A6, H1-4, LATS1, PDP1, AK9, SH2D3C, ERGIC1, ID3, DUSP4, STAT2, QRSL1, TUBB4B, KLHL12, AREG, RNASE1, MDM4, STK36, ZBTB26, UGGT1, TSC22D2, MPP1, SBF1

Column: pcbi.1010761.s009.xlsx-Endo_GEMs-V2858
Genes (26): FAXDC2, DZIP3, IFRD1, RFX5, ELMO2, EPAS1, SKI, ATP2B1, SLC38A12, ST8SIA1, NBL1, HP, HOXB3, SF3A1, SH3BGRL2, FKRP, VIPR2, TRIM8, SBNO1, ELMO1, ADM5, CSKMT, RERE, ACP6, CPNE2, MYO15B

Column: pcbi.1010761.s009.xlsx-Endo_GEMs-V2859
Genes (26): KDM2A, ZNF335, TASOR2, ESCO1, NAPB, EPCAM, AREL1, PLA2G6, RETREG3, COLEC12, TPM1, COL10A1, CLASRP, UNKL, POLR1F, LAMB2, ZNF134, PLXDC2, USE1, ATP13A2, APOL2, P4HA1, APOBEC3F, MARCKSL1, RBBP5, IFI44

Column: pcbi.1010761.s009.xlsx-Endo_GEMs-V2860
Genes (27): SYNJ2BP, CPT1A, ZNF700, UBR5, INAFM2, IGSF8, ALOX5AP, MARCKSL1, ZNF234, ZNF583, PHKG1, LMCD1, FUT4, ZNF181, UVSSA, XPO4, NPDC1, KANK3, CPEB4, GTF2B, MAP2K4, HYAL2, FILIP1, KRT17, KMT5B, MED26, DGCR8

Column: pcbi.1010761.s009.xlsx-Endo_GEMs-V2861
Genes (27): GNPAT, RORA, CD248, GCLC, CARNMT1, EIF5AL1, PRKCH, ELN, ATP6V0A2, GABPA, CHMP7, SNED1, RNF168, TET3, MCPH1, HELB, PPP2R5A, TGM2, ELP2, IER2, CSGALNACT2, RHBDF2, LIN37, SH2D3C, KLHL24, TMUB2, BRD9

Column: pcbi.1010761.s009.xlsx-Endo_GEMs-V2862
Genes (25): FABP5, RINL, F2RL3, ZBTB43, BICC1, PRKAR2A, ATOSA, TENT4A, ECD, PDLIM3, TAF13, EPB41L3, FAS, FOXK2, TIPARP, DAAM1, ZNF282, MYL9, ING1, ESF1, BEX4, GDAP2, TCF20, MAU2, NR2C1

Column: pcbi.1010761.s009.xlsx-Endo_GEMs-V2863
Genes (29): WFDC2, CST3, C2CD5, VPS54, DUSP14, FKBP4, ATG14, DIABLO, C15orf40, CCDC152, EXOSC6, MAP4K4, SOAT1, SAXO6, KCTD20, EGFL7, ACTC1, DOCK5, ACSL4, TMEM135, RAB12, EPB42, ARID4A, DGKD, ARK2N, ZNF506, ASNS, NIPBL, HENMT1

Column: pcbi.1010761.s009.xlsx-Endo_GEMs-V2864
Genes (28): GALNT1, COL6A3, RRN3, CFH, HES1, C1orf56, TRIM23, DGKD, DIRAS3, CCND2, SLC35A3, TTC12, ERCC5, NFATC2, GGA3, TASOR, ZBTB44, FICD, MBD6, PERP, RNF214, TCEAL9, UPP1, PI3, CHORDC1, HEPHL1, TBCCD1, A2M

Column: pcbi.1010761.s009.xlsx-Endo_GEMs-V2865
Genes (26): SERTAD3, PFKFB3, SEC24B, ADGRG3, BEX5, COL1A1, PARP4, RAB5B, ZBTB20, SYNE3, S1PR1, MCTP1, RPAP2, METRNL, ANGPTL4, ABCA5, RABL2A, LIPT2, THUMPD1, COG1, SEMA4F, EGLN3, TRAK2, SLK, TOX2, NFX1

Column: pcbi.1010761.s009.xlsx-Endo_GEMs-V2866
Genes (27): FHIP2B, FAM13C, MAVS, CARD11, ZC3H12A, MFSD11, METRNL, TGM2, CPQ, CORO1C, SOS1, ZNF587, HIPK1, FGFR1, KLHL12, RBM12B, GNPAT, NRL, ATP11A, INO80D, PPP1R21, KICS2, CKAP2, DGKD, SUZ12, PHC1, KANSL2

Column: pcbi.1010761.s009.xlsx-Endo_GEMs-V2867
Genes (24): TGFBR3, IST1, ZNF345, CXCL13, SELENON, SHLD1, UBOX5, EPM2AIP1, IFI6, SCO2, APP, PTPRJ, ELK3, GEMIN7, SYTL3, SPOCK2, ZNF76, STRN, PLOD2, MGRN1, DNHD1, ZFHX3, CHMP6, DLC1

Column: pcbi.1010761.s009.xlsx-Endo_GEMs-V2868
Genes (26): ARIH1, SLC26A2, MED15, SUZ12, ZNF182, HSPG2, CA11, TRMT6, WDR59, NEK9, TAS2R14, NCBP3, AKT2, PREPL, TRIQK, SPNS2, SH2D3A, MAST3, COP1, EFEMP1, SELENON, WWP2, NAALADL1, HSD17B7, TIMP3, ACKR1

Column: pcbi.1010761.s009.xlsx-Endo_GEMs-V2869
Genes (26): POGZ, CLCN7, ZDHHC2, NUP107, PHLDB3, HACD1, ZNF585B, MMP14, SMAD9, RBM15, ATP5MGL, CXCL10, ZNF383, ZNF384, CSGALNACT1, USE1, RPAP1, BICD1, NAA25, SYNJ2BP, FBXO46, ZNF595, FEM1C, TMED8, LAMC1, PHLPP2

Column: pcbi.1010761.s009.xlsx-Endo_GEMs-V2870
Genes (27): MFHAS1, AGO2, TRIM4, VPS18, RC3H1, THUMPD1, CBLL1, DRAM1, TMED8, UMAD1, KMT5B, TPM1, LIPA, RFX5, POLM, C2CD3, XPA, C18orf32, DPY19L3, ACKR1, CD79A, DSP, CYBRD1, ZNF569, GPD2, TIE1, CIC

Column: pcbi.1010761.s009.xlsx-Endo_GEMs-V2871
Genes (27): OGFRL1, SNTB2, ZNF148, LENG1, RRAS2, MRNIP, KDM5D, HOOK3, COG5, BLOC1S6, PDPK1, LILRB1, PHF12, PABIR3, HERC4, ZNF316, COP1, DHX8, UBE2S, ACADSB, MFAP2, DCAF1, ATAD2, PITPNC1, FMNL3, TOB1, EMSY

Column: pcbi.1010761.s009.xlsx-Endo_GEMs-V2872
Genes (26): AKT2, PHTF2, KDM7A, TRMT2B, NRP1, KSR1, PARP10, ZNF652, SMAD3, FMNL3, KIF22, ZNF160, IGSF8, BEX2, PAPPA, IRF9, RXRB, RBMXL1, EGLN3, FBXL20, HCAR3, PFN2, USP22, MOAP1, COLEC12, AGO1

Column: pcbi.1010761.s009.xlsx-Endo_GEMs-V2873
Genes (28): TUT7, HIF1AN, CLEC2D, OTUD3, CUL3, SYMPK, METRNL, PARP6, PTPN9, INTS15, SESN2, PPP2R5E, RIT1, FSTL1, TRUB1, ASGR1, CEP120, LAMB2, APOD, YTHDC2, CBR4, URI1, ZHX3, KCTD7, SAMD4B, PHF12, HSPA1A, PDLIM1

Column: pcbi.1010761.s009.xlsx-Endo_GEMs-V2874
Genes (24): RNF113A, LRIF1, AGR2, SMCO4, DENND4C, SIRPA, CA11, LGALS3BP, VIM, MED15, TRIM5, PHF2, TGM2, RSKR, INPP5B, AP1AR, METTL3, ID3, ABR, ZNF8, ARHGAP29, CPT1A, AMN1, HIP1

Column: pcbi.1010761.s009.xlsx-Endo_GEMs-V2875
Genes (26): STAM, ZBTB7B, SEC24A, RUFY2, GRK3, CEP135, ANKMY1, MIDN, ZBED4, MGST2, SYNGAP1, NFKBIB, LAMB2, LY75, ANKRD17, RAB11FIP1, ADIRF, ARRDC2, KRT7, BRCC3, ST6GAL1, SYS1, EMSY, BCL2A1, ZSWIM6, MKNK1

Column: pcbi.1010761.s009.xlsx-Endo_GEMs-V2876
Genes (28): CDADC1, IL33, ABHD18, RGP1, ZNF184, ATE1, SMG7, C1orf162, KIN, SCT, ZNF510, N4BP1, GIPR, POLR2J2, ZNF236, ASCL2, NEIL1, CDK11B, ITPRIP, MYADM, ABCG1, HEXD, BNIP3L, VPS9D1, ZNF785, TNRC6A, MIDEAS, ACSL4

Column: pcbi.1010761.s009.xlsx-Endo_GEMs-V2877
Genes (24): NAA16, YBEY, RB1, PREPL, TRPM7, PIGN, NAALADL1, EGFL7, BLVRB, ZNF419, ZNF83, BNIP3, AREG, DUSP5, MEMO1, USP10, ASPSCR1, ARID1B, MAPK8IP3, TRPV2, FAM217B, SRGAP2B, ATAD2, TAF1

Column: pcbi.1010761.s009.xlsx-Endo_GEMs-V2878
Genes (27): KLHL36, SRGAP2, TRPV2, TIMP1, PPP1R10, LCOR, MYCT1, MLLT6, SFI1, DPP4, TNFRSF10A, NBPF11, KLF16, SMCR8, COG3, ATP1B3, ZNF778, NOD2, CENPL, NGLY1, TMEM135, NEO1, IREB2, PUM2, KDM7A, SNTB2, ZBTB14

Column: pcbi.1010761.s009.xlsx-Endo_GEMs-V2879
Genes (28): MTA2, NOP9, PURA, DCUN1D1, CSTF2T, SOX17, FAM184B, HVCN1, MMEL1, CTSL, SULT1A3, PPM1K, FAM76B, FOXO1, NPLOC4, STX11, HSPH1, SCLT1, RC3H1, KRT78, GPX1, ST8SIA4, XRRA1, DUSP23, TMX3, MFHAS1, THSD1, PTPN9

Column: pcbi.1010761.s009.xlsx-Endo_GEMs-V2880
Genes (29): SPNS3, H1-2, DFFB, SECISBP2L, SIGLEC14, RCHY1, TRMT1, FBXO48, ZNF626, JMY, IPMK, MIOS, MED15, HIP1R, C5orf22, EPHX2, PDE4DIP, CLDN5, GASK1B, SIMC1, POU2F1, EGLN3, ITGA10, USP11, BOD1L1, BPGM, CHML, FKBP15, CBX4

Column: pcbi.1010761.s009.xlsx-Endo_GEMs-V2881
Genes (27): KIAA0930, DCAF16, ZNF227, GTPBP10, DIAPH2, CUL4B, RNF216, CD1E, LUM, ZNF526, HEATR1, UGGT1, RNASE7, SYNJ1, OTUD1, KLHL25, NCOA2, AKAP17A, CHMP6, SCAF8, GPX1, PDZD8, CA5B, STMN1, CAPN3, COG5, ASCC3

Column: pcbi.1010761.s009.xlsx-Endo_GEMs-V2882
Genes (27): TPCN2, TAGLN, PHACTR4, SPEN, RIT1, SFMBT2, UIMC1, FAM91A1, PPM1D, ZNF227, TK1, CALHM2, NBPF11, WIPF2, BCAM, ZNF669, THADA, ZFP82, HERC1, RAPGEF6, PDE4DIP, CREB3L2, BAZ2B, MAML3, PDE12, SMIM14, TTC38

Column: pcbi.1010761.s009.xlsx-Endo_GEMs-V2883
Genes (26): BAZ2B, VPS26B, LIN37, GOLM2, DIP2B, FOSB, AP3M1, PRXL2A, KRT14, RECQL, PLCXD1, VAV3, GTPBP2, PDK1, SLC25A35, TSPYL4, MKLN1, TSHZ1, UBE3D, KIDINS220, CA5B, HERC2, ARHGEF7, CCN2, IST1, SLC25A36

Column: pcbi.1010761.s009.xlsx-Endo_GEMs-V2884
Genes (23): PAQR3, SLCO2B1, WDR27, RNF4, ARMCX4, AKAP12, MRPS31, RARRES2, BACE2, PDE4DIP, FKBP15, MEGF9, MARCO, PIGN, MICU2, PRR4, TBC1D20, ORC4, SCLT1, DPF3, ABCD4, TRIB2, CCDC180

Column: pcbi.1010761.s009.xlsx-Endo_GEMs-V2885
Genes (27): EPB41, PLCB1, DIS3, CEP290, TOR1AIP2, ST3GAL1, NUSAP1, QSOX1, DENND1B, EFHC1, CLDN5, KIF2A, HERC1, LIMK1, METAP1D, MRE11, ETFBKMT, NIBAN2, ULK1, FLVCR1, WARS1, HNRNPLL, DKK3, HBEGF, MRC1, ZNF493, DHRS1

Column: pcbi.1010761.s009.xlsx-Endo_GEMs-V2886
Genes (29): PEX39, CUL3, CCN1, HELZ, PANK2, HNRNPUL2, RDH10, ZNF276, NREP, IRAK3, NCOA1, ITGB4, NCF4, TCIM, CRKL, KDM6B, SPIN4, SPIN2B, COX18, PRKCE, AHNAK2, GRB10, GBP3, LRRC37B, SLC25A42, ACOX1, AFTPH, AK9, RNF14

Column: pcbi.1010761.s009.xlsx-Endo_GEMs-V2887
Genes (26): DCP1B, HOXD8, PIK3CA, CPVL, TACC3, ZCCHC8, TRRAP, PTP4A3, PYGL, B3GNT2, CMTR1, COL18A1, CCL3, SLFN12, CSGALNACT1, ZNF274, VPS53, EPHA2, HEY1, SELENOO, ST6GALNAC3, HIPK1, NFATC2IP, TMCC1, LTN1, FKBP11

Column: pcbi.1010761.s009.xlsx-Endo_GEMs-V2888
Genes (25): GCLM, BHLHE40, PLIN2, MADD, RCAN2, MEMO1, ZBTB26, KLHDC4, GATAD1, PHKG1, CCDC3, LGMN, DIPK2B, PRKD3, CFAP20, VPS54, RCOR1, FEM1A, NUP98, BIRC3, ZNF84, HBB, HAUS2, FLOT2, EGLN3

Column: pcbi.1010761.s009.xlsx-Endo_GEMs-V2889
Genes (27): BLK, IL1R2, CAV2, RNF135, DCAF8, UMAD1, TAS2R4, POU2AF1, CERT1, KDM4B, MAP3K1, SMIM14, SPTBN1, ADAT1, SLC30A4, UBE4B, RNASEK, ZNF792, GAB2, NPAT, TBC1D24, CALHM2, SPINT2, ANO6, SPTY2D1, ID3, SYNJ2BP

Column: pcbi.1010761.s009.xlsx-Endo_GEMs-V2890
Genes (27): NEK7, FCF1, XAB2, ITM2A, SACM1L, ZBTB25, AEBP1, RRAS2, NPC2, CFAP20, SH3TC1, DGKD, YPEL1, HDDC3, SLC71A2, HTT, C3orf62, PHKB, ZMYM5, NREP, KLRB1, COX18, SDE2, CCDC159, SLC25A38, ZNF592, PTHLH

Column: pcbi.1010761.s009.xlsx-Endo_GEMs-V2891
Genes (26): TMT1A, WWC3, SLC40A1, ZBTB20, SUZ12, VPS33B, SOCS7, MALL, GIGYF1, CRABP2, COQ10A, PEX26, POLM, GPR68, ATXN1, AGA, BMI1, POLR2J2, ZNF862, HOXB4, IRF2BPL, FBXL5, TRIM8, HNRNPLL, TBCD, TUT1

Column: pcbi.1010761.s009.xlsx-Endo_GEMs-V2892
Genes (28): MTRFR, CDK12, WWP1, MAP3K10, MYO6, CBX7, FAM219B, ZNF862, SRGN, ZNF41, RNF220, AP3M2, SLC25A37, ATP10D, GBP1, MIA2, MADD, BOLA2B, CRIM1, SEL1L, FIZ1, ZNF891, RAD17, ATF5, TSPAN7, STAT5A, CFAP410, AP4S1

Column: pcbi.1010761.s009.xlsx-Endo_GEMs-V2893
Genes (24): CLU, NEK4, POC5, NPIPB15, ABCB7, CTDP1, CSF1R, ZNF586, ZBED6, ARIH1, ICA1, PECAM1, DDX51, MKNK2, RNGTT, P4HA1, KIF19, LIMA1, KLHL12, SPAST, PABPC1L, KLF12, SMCHD1, BCAT1

Column: pcbi.1010761.s009.xlsx-Endo_GEMs-V2894
Genes (25): CBL, ACBD4, HSPA1A, CCDC14, FUOM, ZNF200, MTMR3, GCLM, ARHGEF40, MBTPS1, CHN1, POFUT4, NPRL3, STXBP3, PRDM15, AKAP10, ZNF230, CCP110, ZBTB21, NUP58, PPWD1, CFAP20, KIAA1143, CLEC14A, ST6GALNAC6

Column: pcbi.1010761.s009.xlsx-Endo_GEMs-V2895
Genes (26): GRB10, ZNF682, FYRD1, THUMPD1, PLCE1, COL18A1, ERCC6L2, ABCC10, SETD4, CCN2, RPTOR, F8A1, ATF1, LZTR1, CHUK, MFAP4, ACTA2, STX1A, PAPOLG, CPEB2, DTX3, AP4S1, AJM1, TNFRSF25, HMBOX1, TTPAL

Column: pcbi.1010761.s009.xlsx-Endo_GEMs-V2896
Genes (25): ELK4, RBM15, BCL2L1, LAT2, HELZ2, F2RL3, FAXDC2, ZNF516, ALG13, TSC22D1, HDAC4, USP11, BMF, CFAP410, FOSB, ELF4, SAMTOR, ZNF84, ZNF429, INHBA, ZAP70, SLC35E2B, TAB3, ZNF793, LYVE1

Column: pcbi.1010761.s009.xlsx-Endo_GEMs-V2897
Genes (28): BMP2K, HECA, METTL18, DIP2A, SP4, DOT1L, FBXL17, CES2, MYSM1, VIRMA, MSL2, PHKG2, NR4A2, WDR27, BCO2, CHCHD6, ZMYM3, PPFIBP1, TCTA, RBM12B, SLFN12, SBNO2, GMIP, HMOX1, NPDC1, FBXO3, TAF3, USE1

Column: pcbi.1010761.s009.xlsx-Endo_GEMs-V2898
Genes (24): MTRFR, UBR5, PSPC1, CENPB, IFIT5, CDH13, ROBO4, MAGEH1, ADGRL2, SLC25A24, MYL1, COL3A1, SECISBP2L, BLTP3A, SNN, TMEM191B, HTT, DENND4C, FOXJ2, ASAH1, CCDC186, ZBED4, ATP6V0A1, SRBD1

Column: pcbi.1010761.s009.xlsx-Endo_GEMs-V2899
Genes (26): RNF125, FNDC3B, GNAQ, ATXN2, ZNF880, MKNK1, ATG7, PKIG, MAD2L1, MMP1, RFX3, NPDC1, RAMP2, ARSD, TANGO2, TNFRSF12A, FABP5, NUP98, ZNF395, CCN1, TRAPPC10, PPP6R3, DPP8, SPOP, INTS1, S100A2

Column: pcbi.1010761.s009.xlsx-Endo_GEMs-V2900
Genes (27): PIK3R1, JAK2, CEACAM21, EEIG2, CASD1, IGIP, TXNDC16, IL32, CDS2, MZF1, BAZ2B, NRAS, MSMP, ICE2, ZFC3H1, WHAMM, ZNF765, SLC25A40, PROK2, GIMAP6, UNC119, NAMPT, ANKHD1, MGA, LLGL2, METTL3, UTY

Column: pcbi.1010761.s009.xlsx-Endo_GEMs-V2901
Genes (24): PIKFYVE, ZBTB43, RPAP1, ZMAT3, RASGEF1B, GK5, CEP162, PMP22, PNPT1, MAP3K14, TMEM120A, CXCL11, FGR, TBC1D4, MAN1C1, ZNF784, FGF7, PHLDA1, CCDC82, IL6ST, ITFG1, SETDB2, ABCC1, C6orf132

Column: pcbi.1010761.s009.xlsx-Endo_GEMs-V2902
Genes (26): XPO6, SLC26A11, TSC2, ATG2A, ANKMY1, HMG20A, NEK4, SLC26A2, PLPP5, ATG14, ZC3H8, GABARAPL1, IGSF8, EIF4E3, RGS5, PLEKHF2, KLHL36, HYPK, SBNO2, KDM1B, BACE2, TMTC2, ZNF414, CREB1, FLT1, VPS18
